Paper: PMC11618540
Source: Rummagene, which extracts columns of genes from supplementary tables. Genes are given as human symbols even where the study used another organism, and not in the table's order.

Column: fphar-15-1498031.nxml-TABLE_1-Gene
Genes (5): KRTCAP2 MRPL41 NENF PSAP S100A16
